Paper: PMC7592042
Gene lists read by software from the paper's tables and supplementary files (Rummagene). Names were converted to human gene symbols, whatever the organism studied; row order is not kept.

Column: 41598_2020_Article_73767.nxml--Gene_symbol
Caption: at the end of 4th week during 4-week intermittent fasting are shown in Fig. **2**  The effect of 4-week intermittent fasting from dawn to sunset on selected gene protein products (GPs) in subjects with metabolic syndromeAverage paired log2 fold changeaA. The levels of the selected GPs that are significantly upregulated at the end of 4th week during 4-week intermittent fasting compared with the levels before 4-week intermittent fastingAP5Z1VPS8INTS6IGFBP5POLRMTKITCROCCPIGRB. The levels of the selected GPs that are significantly downregulated at the end of the 4th week during 4-week intermittent fasting compared with the levels before 4-week intermittent fastingPOLKCD109NIFKSRGNC. The levels of the selected GPs that are significantly upregulated 1 week after 4-week intermittent fasting compared with the levels before 4-week intermittent fastingPRKCSHCALRIGFBP4SEMA4BHIST1H2BBHIST1H2BDHIST1H2BAD. The levels of the selected GP that is significantly downregulated 1 week after 4-week intermittent fasting compared with the levels before 4-week intermittent fastingPLAC1E. The levels of the selected GP that is significantly upregulated both at the end of 4th week during 4-week intermittent fasting and 1 week after 4-week intermittent fasting compared with the levels before 4-week intermittent fastingCALUF. The levels of the selected GP that is significantly downregulated both at the end of 4th week during 4-week intermittent fasting and 1 week after 4-week intermittent fasting compared with the levels before 4-week intermittent fastingCAMP
Genes (22): AP5Z1, CALR, CALU, CAMP, CD109, CROCC, H2BC1, H2BC3, H2BC5, IGFBP4, IGFBP5, INTS6, KIT, NIFK, PIGR, PLAC1, POLK, POLRMT, PRKCSH, SEMA4B, SRGN, VPS8
